Paper: PMC9974104 (part 2 of 2)
Source: Rummagene, which extracts columns of genes from supplementary tables. Genes are given as human symbols even where the study used another organism, and not in the table's order.

Column: jci-133-159940-s020.xlsx-167_genes_list-Gene_ID; jci-133-159940-s020.xlsx-167_genes_list-Symbol
Caption: Supplemental table 9
Genes (167): SMKR1, CRACD, CBY2, HTR1D, GK, PYCR2, EME1, SLC4A10, DNAAF5, SLC35D4, GATA4, FNDC10, DTL, MAT1A, SLC52A1, SYT1, CENPP, ITPKA, GPR68, RAB11FIP4, E2F1, RIBC2, LRFN2, CREB3L1, ZYG11A, MAG, NPNT, RIBC1, SOWAHA, SLC39A6, ZNF860, ARHGEF39, CAPG, SOX4, NUP210, LRRC10B, ACTL8, SLC30A2, IFI35, FAM174B, ZNHIT2, IL24, CNIH2, LDLRAD3, FOXM1, E2F7, GPR19, PRSS23, KIAA0040, DNALI1, FBXO15, PGR, ELOVL2, CHGA, RAB36, BCKDK, HMGB2, IGSF5, ADCY1, H2AX, BST2, NKAIN1, GPRIN3, ARHGAP32, CYP4F11, HSH2D, SLC2A1, CCDC170, PCSK9, EVL, IL19, COX20, CXCR4, FOXRED2, SUSD3, RIIAD1, FABP6, RGS22, DLGAP3, LMX1B, PRLR, ARMC3, PIERCE2, HSD17B6, KCNQ5, FBXW9, NEURL1, STMND1, IER3, TEX14, SOX3, KCNK1, GDI1, PLAUR, RMND1, PLA2G4F, GNAO1, DNA2, SQOR, GDF15, IL20, STRA6, C5AR2, LOXL1, LEF1, PDZK1, SCIN, SULT2B1, STC1, GPAT4, PYCR3, LRG1, AMFR, CDC45, ADCY9, KCNH1, NFE2L3, ZMYND10, IKZF3, DPCD, FSD1, BZW2, SYCE2, HS6ST1, CTSD, RAD54L, BRIP1, DCPH1, DRC12, KCTD13, EVA1B, IL1RN, MYB, CFAP119, CHAF1B, ZNF703, VOPP1, APOBEC3B, SFXN2, ADAMTS19, RUVBL1, HES6, ARFGEF3, C6orf141, CCDC87, GPR37L1, TLCD3B, CABLES2, RBM24, THSD4, FCMR, TFR2, ASCL1, MLST8, SLC7A2, LPAR5, PLAC1, TLCD1, TFF1, LRRC46, MDK, EFNA2, ARL11, GREB1, ELP2, APOA1, RNF43

Column: jci-133-159940-s020.xlsx-45_genes_list-Gene_ID; jci-133-159940-s020.xlsx-45_genes_list-Symbol
Caption: Supplemental table 9
Genes (45): KCNQ5, SLC7A2, RGS22, ELP2, LOXL1, CNIH2, GREB1, IL1RN, BRIP1, NPNT, RMND1, TEX14, IL20, DCPH1, ELOVL2, PDZK1, BZW2, GDF15, SOX3, FAM174B, CAPG, PRLR, SYT1, SULT2B1, RNF43, RIIAD1, CDC45, IKZF3, H2AX, ADCY9, EVL, NKAIN1, SLC39A6, IER3, SLC35D4, MYB, THSD4, ZNHIT2, CRACD, SFXN2, GPR37L1, CREB3L1, AMFR, TFF1, SMKR1

Column: jci-133-159940-s020.xlsx-7_genes_list-Gene_ID; jci-133-159940-s020.xlsx-7_genes_list-Symbol; jci-133-159940-s020.xlsx-7_genes_list-external_gene_name
Caption: Supplemental table 9
Genes (7): RMND1, SULT2B1, BRIP1, ELP2, CDC45, MYB, PDZK1

Column: jci-133-159940-s019.xlsx-GT3-INCP-GATA3_co-bound_genes-Gene_Symbol
Caption: Supplemental table 8
Genes (2471): LY6G6F-LY6G6D, P3R3URF-PIK3R3, AZU1, FAM186A, SYDE2, DENND1B, H2AC7, IGBP1C, SNRNP35, BICDL1, SPESP1, ARPIN-AP3S2, CALN1, PRKCH, WDPCP, TMEM31, HYCC1, IL1R1, TNRC6B, HCFC1R1, AFTPH, C2CD3, RAPGEF4, RAB10, P2RY2, PRLH, OIP5, EMC3, ITGB7, ITPRIPL2, TRIM9, ARMC9, ISCA2, DOP1B, NFAT5, MAN1C1, GRAMD2B, C8orf34, UPK3A, CAV2, PRICKLE2, COQ5, AKNAD1, GMNN, DCAF7, LONRF2, CTNS, IRX5, SNRNP48, QRICH2, MYO5A, TMEM235, RMI2, RTL9, SFI1, RAB6C, MEGF9, HYAL4, RAD9A, IFIT2, ASAP3, CFAP157, SHQ1, ENPP2, FOS, KCNJ15, TAGLN2, UBA52, NCAM2, MBNL2, SPOCK2, IKZF3, EPM2A, CHI3L2, TMEM94, NSMCE1, PMS2, TMIGD3, DES, SSUH2, NAA80, MYL12B, LANCL2, SPMIP1, IRX4, DOCK4, BRD3, KRT38, MICB, KCNJ3, COL21A1, S100A9, ZNF609, PKNOX1, ZSWIM3, PPARGC1B, RNF227, KRTAP1-3, SUDS3, DDX39A, IGFBP2, MOCS2, SCAMP2, AGR2, CEP350, ACVR1B, SRBD1, ENPP6, TMEM167B, MRI1, IQGAP1, TAF15, TENM3, MLF2, OC90, B3GNT2, ARHGAP8, DPY19L3, SP5, IL22RA2, PHACTR1, CTNNA1, PREX1, EIF2B5, ANKFN1, ALPK3, NR3C1, CD46, NBN, XXYLT1, IRF2BP2, ACOXL, RCOR1, ENTPD7, MDC1, ARMH2, FRYL, CDHR3, PPM1D, WDR74, TTYH2, DDX42, DPY19L1, MYC, MSI2, POLR2K, ABCA4, CRABP2, EMC6, ASCC1, KIF5C, GPHN, CACNB2, KRT3, CIPC, IL17RE, CLRN2, CDK5, FKBP8, UBTF, MT1M, STXBP5, XTBD1, USP15, MRPS7, SETD5, CPLX2, TBC1D22A, DVL2, VDAC2, TRPC6, ELOVL2, FGD5, SMIM14, ADGRB2, CHD6, DNM1L, KTN1, NMT2, BRWD1, SNX31, FGD6, SMIM10, LMO4, WDR20, SETD2, ZNF552, PRUNE1, GPRIN2, FPR3, FBXO38, MCUR1, VAMP2, KCP, ZNF322, KIF5B, MINDY4, RBM45, ABHD12, ZNF620, NCMAP, ARL6IP6, PRDM15, ERP29, TBC1D25, HOOK3, ATP6V1E1, ZNF141, PKN1, TMEM106C, TEDC2, TTC7B, CLMN, PDSS2, EFHC1, FAM222B, RAB11B, BRAP, PSMG4, CDC45, AGPAT2, CD160, RIIAD1, BORCS6, KLHL21, DHH, ZDHHC16, FAM20C, DVL3, NUPR1, ASH1L, CLCC1, KRT85, MIGA2, DHX32, WDFY4, AURKB, TSPEAR, GRHL2, EFNA1, ASCC3, TBX4, ELMOD2, PHOSPHO1, GLG1, VPS35L, ABCA12, GPR37L1, SBF2, SELE, RBM18, SLC39A6, IGHMBP2, LTB4R2, CYB561, FREM2, ATP5F1A, CLDN3, IL1RN, FTCDNL1, MAK16, DBNDD1, BICRA, FAM8A1, DPF2, RIN2, PKIG, CAMK1G, TRIM13, INHA, REN, POC1B, STK40, CAMK1D, TFCP2L1, KCNK9, NDUFV1, PRMT7, CDK2, PPP5C, NME8, FAM131A, ABCC5, C19orf12, FLOT1, RNF170, TMEM117, EDARADD, ASTL, GDPD5, TMED4, CLDN6, PPP2R2D, SPIRE2, TECPR2, TAS2R13, PHF13, THSD4, DOK5, SYT15, C14orf180, SPATC1, SULT2B1, FNDC3B, CNOT2, GLDN, ANO10, GBA1, RNF103, SGF29, ZNF79, ELP2, FOXK2, ARID1A, EGLN3, BTG2, CROCC, BMP7, GPS2, ETV3, GLRX3, CEP55, EPHB1, CYP4F3, IVNS1ABP, EHF, NAA20, CPNE7, BCL2L13, TMEM168, FAM32A, CCL26, RAD21, HMBS, EXOSC1, EEF1AKMT3, SPOCD1, TOMM6, RAB5A, NUDCD1, KRT23, CATSPERZ, GPR137C, SLC13A2, NHEJ1, POMGNT1, F13B, ZHX1-C8orf76, TMEM87A, HSPB1, SMIM36, RUNDC3B, MIDEAS, PIP4P2, KAT6B, RHBG, ACP6, KPNA2, ITGB1, UNC13B, PSAP, THEM5, ZNF354B, TMPRSS3, PARVB, XIRP1, ZNF441, VPS13A, ATP2C2, SNCAIP, CAPZA2, PEX7, TMUB1, ATXN7L3, COP1, SLC16A10, UST, TTI1, CEP128, APOBEC3A, B4GALNT3, PGF, IFT122, STS, PCMTD1, GSTZ1, BICD1, ITPR2, IQCJ, TRERF1, C2CD4D, BZW2, ZNHIT2, TSGA10, TRANK1, TEC, OPN3, TDRD12, RHOC, BTNL8, SPAM1, CCDC125, MMP28, EPG5, H2AX, POU2AF1, EVI2B, SYVN1, TRIM37, ZXDC, AKAP6, CLASP2, OSBPL9, GRK6, SIDT1, CEP162, ENO4, NCBP2, SMOC1, NPEPPS, TAF1B, ACOX3, BCOR, PRXL2A, PRRT2, SIGLEC15, ZNF26, SLC38A2, PRH2, KNOP1, DSTN, VTN, YJU2B, CYP4F22, PIAS1, RTN4RL1, MT1A, CASP14, HDAC7, BBIP1, TTLL4, MESP1, GGA3, SNRPD3, LYRM9, AVEN, SH2D6, H4C5, ANPEP, PHLDB2, BDH1, SNX27, NAV2, BNC1, CAPN2, MTDH, NCBP2AS2, ARHGAP26, NHSL1, ANP32A, TGIF1, GPR146, VIRMA, CCDC159, SUPT6H, AOPEP, PRPS1, SH2D2A, NPTX2, SCARB1, RHCG, CLDN16, THEM4, LRRC4, TNRC18, ARL8A, STX8, BTD, RBM22, NAT9, TIAM2, ALDH5A1, ACADSB, GALNT6, TSPYL5, RHEX, KLHL24, LMBR1L, PERP, TC2N, SIN3B, TASP1, SNRPC, PRPF38B, FBP1, GABPB2, ELAC1, SH3GL1, SGMS2, LRIT2, TAB2, SFXN2, PRKACA, TAOK3, EVPL, MYPN, TARP, ADAMTS16, IL12RB2, TMEM129, ACSBG1, SLC26A2, ANO6, RLF, CD55, ITPR1, METTL18, SPATA13, ATP6V1D, GSTM3, EFCAB13, PSMG2, RFTN2, CLMP, DKK1, PLPPR3, USP10, UBXN8, RWDD1, IDH1, OCIAD1, RUNX2, DDX56, THOC6, KCTD21, SUPT4H1, CCDC47, ERRFI1, RAB7A, DPRX, TM7SF2, REV3L, AGXT, UBE2G2, XPC, GPRC5A, GAB1, PDLIM2, PPARA, PKD1L1, RBM47, THADA, LAMB1, ALPK2, IQCH, RANBP9, TRPV2, KLHL8, SOD3, MDH2, ACADL, PNKD, MORF4L2, TPR, KCNQ5, SYNJ2, ITM2C, FGF18, CFAP210, COL9A2, HGD, CREB5, CHIT1, STAG1, CDKN3, MAML1, ITGB5, PHLPP2, MLPH, PIEZO2, ELF4, TM9SF4, SYS1, CLPB, SNN, EVL, AP3S1, HES1, CALR3, SMG7, AP5M1, TSC22D4, TSPOAP1, NANOS3, C2orf81, PAK2, MYOZ3, MRPL13, CTNND1, CRIP1, RADIL, NCEH1, LNX1, GGCT, VPS51, TOP1, GPD1L, ATG2B, TEN1, ASAP1, CYP19A1, DOK4, GET3, CFI, IL16, ZBTB7C, TRAM2, RAB11FIP3, ARHGAP35, KRTAP1-5, BRME1, TAX1BP3, PLEKHA6, TRA2B, FAF2, LIMCH1, HDAC5, ACOT8, ZHX2, TTC16, DUSP2, IREB2, CYP27C1, ADAMTSL3, OSBPL11, TACR1, MUC20, BTAF1, TEDC1, ZNF76, TSC22D2, CLIP1, FXYD4, SUCO, PRPF39, SIGLEC5, PUDP, KRT36, SLC7A2, COL16A1, ADGRF3, FAM151B, SOCS2, SLC5A10, MIF4GD, P3H2, SOWAHB, HMMR, MARCHF9, ZDHHC3, ZNF736, SEC24D, COQ4, UIMC1, PLEKHF2, LY6G6D, PYURF, ARMH3, IGF1R, APH1A, SCAF11, MAP3K19, ZC3H14, LSMEM2, ZNF704, CLDN1, PRRT1B, SMARCE1, H3C4, SPAG9, TLK1, LIPA, BNIP2, SDF2, OSGIN2, RBPMS, TBPL1, CSRP1, KCNB1, H2BC7, MYCBPAP, C10orf62, NCOR2, CNOT11, BICDL2, FBXL14, INTS12, E2F2, SLIRP, IRF1, NMD3, GPR87, ZNF526, SLC38A1, IFRD2, H2AC8, PYGB, FAM3B, MYH14, DEUP1, FES, METTL27, MAZ, SPATA17, POU5F1, DCAKD, FMNL2, NKAIN1, MT1E, ENAH, CCN3, SLC20A2, CHD3, LINGO1, POLR2H, ME3, LHFPL2, OGFOD3, GRB14, RAB17, SEMA3B, DPP6, KRT32, HAPLN2, TRMT61A, ALDH1L2, SLC22A5, TARBP1, RAB35, CHL1, PER1, PPP2R5E, GTF2I, ARHGEF15, LLGL2, BAD, CYB5A, IGSF3, MS4A14, BCAN, SHANK2, AFMID, BEND3, YPEL2, RRBP1, UBE2Q2, BMPR1B, C1orf202, FAU, HM13, PPIL2, BLMH, FIRRM, SLCO4A1, F10, DEGS2, EXT1, CCNT2, KATNIP, ASIC3, GABARAP, MTRFR, TGFB2, SLC36A3, MAGI3, NCOA1, SLC25A47, CGRRF1, CDH1, PRKDC, SDF2L1, BFSP1, SUSD1, OR5K2, BRI3, CLMB, DTWD2, PDZK1, GATA2, NQO1, G3BP2, TMEM63C, UBE2H, KDM3A, PGS1, LOC128071544, YLPM1, MARCHF2, TAL2, KLC1, BRDT, SLC66A3, AP1B1, GRIP2, NOL4L, COL2A1, MFSD6, YIPF2, GPR137, ZNG1B, CHAF1A, HDAC11, IFT46, SLC37A3, ZCCHC14, PPA1, UBASH3B, LCP1, RAD51B, NFE2L2, LY86, ADCY4, CRACD, PKP1, TTC23L, OR4D1, MINDY1, NEDD4L, MIPOL1, CFAP57, BIRC5, SMCO1, SUCLG2, WDR1, ZNF385B, CERS3, EPS15L1, PLEKHA7, SLC38A12, CAPN8, OR8S1, LUC7L2, GALR1, NPIPB2, KLF10, SIPA1L3, BAALC, HMGCS1, CUEDC2, ZDHHC14, KRT15, PLEKHH1, ADORA2A, GUCD1, CDH18, FHIP2A, TNNT2, DCP1A, TACC1, HHIPL1, HSPA8, WWC1, MRPS5, CETN1, H4C4, DOCK9, PTMS, SEPTIN9, LGI2, TM9SF3, CREB3L1, C5orf34, CCDC93, CCP110, ATG4C, PLPPR2, IKZF5, CRNN, LOC127814297, PSTK, MRPS33, SH3GLB2, SLBP, PDXDC1, PRR18, SLC38A6, NBEAL2, SPIRE1, TLR5, KDSR, PIK3C2A, SPOPL, CATSPER3, MYOF, PADI4, KRT35, ASF1B, CSF3R, SLC46A1, MESP2, PTPN21, PSPH, DLG4, ARIH1, ZAR1L, NXPH1, SLC13A1, NTSR1, ELAPOR1, SHPK, UBE2D4, TNFSF8, CD3E, TNP1, YIF1A, ZNF572, AHNAK, SIAH2, LITAF, STON2, MGAT4A, DHCR7, BCAS4, ABCB8, UBN1, SYT12, PPP1R12B, EEF1E1, UBA2, CCDC190, PGPEP1, BCO1, PATJ, TBC1D8, FRS3, FOXO6, AP1M1, MAPK8, MPHOSPH6, RILPL1, RNF7, CCNG2, CDKL5, WFDC13, ZPLD1, RBM8A, TMPPE, HDC, DUSP5, TMEM267, COX4I2, DENR, AGO2, TRIM33, DGKA, RIPOR2, CLDN5, KRTAP1-4, COL5A2, FHIP1A, TAF13, CMYA5, AIMP2, NCKAP5, IER3, DDAH2, NME6, KRT18, CYP1A1, BAZ1A, RAB1B, EPC1, MYB, DSP, DGCR6L, GSTA3, TMEM150B, CABP7, HMCN1, EZH2, RILPL2, PDZD7, FMO1, RAPGEF1, KALRN, TRIT1, CEMIP, SDR42E1, CLBA1, APOBEC2, MCF2L2, TNFRSF12A, TMCC1, CCNF, EVI2A, GSK3A, AFDN, TMEM45B, FKBP1A, LYPD6B, ATP8A2, PLEKHG4B, PEDS1-UBE2V1, PIK3C2G, CDC42, HSP90AA1, IFNGR1, GRIK4, RHO, IGSF1, CIART, ITSN1, DNAJC11, PSMC4, ALDH2, IQCJ-SCHIP1, PRRC2B, SMIM29, SH3RF3, RFESD, DPM3, DCPH1, LCMT1, ZFPM1, RPS3, MAPK10, WDR93, ODR4, TTC9, OAS3, HNRNPL, HERC3, RAI14, LTF, RHOBTB1, MRPL9, EEIG2, ACACB, ISM2, FHAD1, HCCS, PEX11A, ADGRG1, IL31RA, SLC39A8, CYP4F8, MPHOSPH9, VPS50, PLCB1, SETX, MGAT5B, LARP1, EEF1G, ALDH4A1, DAP3, RSAD1, TRAP1, IER5, RAB19, SSH2, CLNK, PCGF2, OSBPL8, MTBP, THAP3, TSFM, SPATA9, TMEM217B, SLC26A9, NAP1L4, ZNF398, DNAJA4, VPS11, AMPD3, BTLA, CPSF4L, KRT7, MARCHF10, TYSND1, CTPS2, KRT37, ST7L, GLTP, CYRIB, SETD1A, EXOSC7, ALOXE3, FRMD6, TBL1XR1, RNF115, GNAQ, GNAS, BAMBI, H1-2, UBR5, RNF103-CHMP3, ZBTB16, TG, FERMT2, DLG5, LMAN1L, VIPAS39, RBP1, PLD5, LAMB4, ESD, ARHGEF26, PRPSAP1, ENTREP1, HIF1A, SLC25A19, NAXD, EID3, GSPT1, NCOA7, WIPI2, PIGY, ZNF407, OSR1, SGMS1, KCNK3, TEX14, AHSA1, GTF2B, FSTL1, ARRB1, TSNAX, SLC9A5, OR1I1, NTRK1, CD2AP, FBXL15, AHR, CDC14A, CA14, INSIG1, PPM1E, OBP2B, EIF4B, SLC12A3, VSX1, MRPL15, PTPN7, NXPE3, RBM20, CLCN2, TMPRSS4, ALDH3B2, HOXB1, CEACAM21, CEP112, MGST3, GAR1, ZNF669, SARM1, PPP1R21, ZNF319, PPP2R1A, LEKR1, RBM15, USB1, SYNE2, ABCG2, ODAM, NIPSNAP1, TSG101, AMFR, BANF2, MSRB2, RNF182, MPIG6B, TNK2, PKP2, ZNF587B, DDX39B, RHPN2, CAP2, VCAN, ATP9A, COL5A1, NAA38, PSMG1, KPNA1, USP44, MYO9A, MCM3, ORAI2, SOS1, ZHX3, SGPL1, NIBAN1, TBC1D9, HSD17B2, MAP3K3, HLA-DRB1, TAF2, PMEL, PPP2R2A, SLC25A43, TLE3, HJV, KLK3, DNAH12, SPG11, CDKL4, SPIDR, CPEB1, LYN, SLF2, PDE12, PRPF18, IFTAP, ETS2, C1orf54, TUBB, TP63, TOGARAM1, SHC3, UBE2T, SPEN, REEP5, SIL1, METTL8, CPAMD8, SLC9A1, CLEC16A, LRCH1, INO80, ANKH, BAZ2B, CRIP2, FDCSP, HACD3, ANKRD9, S100A12, DECR1, TTC8, KIAA0319L, CCDC148, IL36RN, SERPINA11, SMIM35, LARP4, EVI5L, MPDZ, PLCG2, CDKL3, SRPK2, PROM1, LAG3, TSPO2, NOM1, TBC1D5, MS4A7, FSIP1, MTA1, PHOSPHO2, R3HCC1L, KDM4C, CEBPA, PLEK2, FRMD4A, IL6R, RIOK3, CPLX3, LOXL1, ADGRG6, LY6E, LIMA1, PPIAL4C, CLSTN2, IRF8, CACNA2D4, MGST1, RMND1, SLC1A5, C1orf21, PHB1, TMEM212, ANXA9, B4GALNT2, NMT1, KCTD3, CRYGC, IL1R2, HYAL3, NUP43, FANCM, EFHD1, CYP3A43, MCM4, SLC5A6, FBXO43, MAPKAP1, FASTK, GSTCD, LTBP2, SRP72, ECH1, CDYL2, HIVEP2, SERINC5, HSPA4, KCNK4, NFYB, PRRT3, SPCS3, F7, RDH10, SMIM15, NHERF1, ARHGEF28, CYP46A1, EPOR, TMEM150C, SAMD4A, ATP6V1C2, MAML3, EFCAB14, KLK14, CDH26, RXRA, GNA13, RHOD, MYBPH, CHMP3, SPAG17, TLN2, USP54, NBPF9, RBFOX3, KAZALD1, ACADVL, ZG16B, FAM234B, NINJ2, BATF, SPINK4, JARID2, BCL9, MED12L, EVA1A, TOR1AIP1, KRT19, PYGL, ID3, ZNF688, UBE2L5, HSPB3, KIF22, WFDC10B, PLCB3, VMP1, ACTR1B, RABL3, CDC42EP4, TACC2, STRADA, SUMF2, FGD3, SPINT4, TMPRSS11F, ARL10, ITGB6, KLK2, LIMD2, GSK3B, MME, CHPF2, SMIM46, MFSD1, EIF5A, ZFX, CDK3, INPP4B, TMEM116, TFAP2A, HDGFL3, TENT2, CDO1, JUP, TRAF4, MCAT, RARG, BLOC1S4, VPS54, PPFIBP2, ATP23, CPT1A, FOXJ3, COLEC12, HUS1, SNX3, AMER2, COBLL1, MLLT3, TBC1D14, CISD3, GTSF1L, TGFB3, C16orf54, PLEKHG7, EIF2AK3, LRIG2, TRUB2, EIF3E, RGPD8, ANKRD28, KRT8, ST8SIA6, PRLR, PHF23, LYRM7, RBBP8, UBE2V1, DYNC2I1, NFKB2, ERICH1, HK1, ACAD9, SRGAP3, LGI1, GRHL1, COMMD1, BLTP2, REG4, COMTD1, G6PC3, HEG1, COA5, ERLN, SAE1, KDM2A, SLC6A20, DOK3, MSTO1, ZAP70, TSPAN3, SDC4, ABHD11, SYF2, AMOTL2, ABHD2, RNASEH2B, ADAR, SNX13, GMDS, BRIP1, RAB3D, SHOC2, DAPK1, ITGA2, FRMD4B, RPS6KA5, DLK1, AFAP1L2, CAD, SLC60A1, ATP6V1F, ANKRD29, SMYD3, ETV4, PDE4D, TATDN1, SCRN2, MEAF6, DIO2, TRIB3, DISP1, RPL38, CEP97, ZDHHC7, APP, SLC9A6, SLC35D4, ETNK2, WTIP, CACNA1D, SMG6, MTUS1, VPS13B, IGSF9, WASHC4, TMPRSS11E, TNFRSF19, SMARCD3, HIVEP1, PTBP1, CLYBL, SAMM50, TSPAN1, SAMD12, WWC3, RGL3, FHOD1, DNAJC5B, MYO10, GLYR1, ABI3, TBX3, PGCKA1, NR2F2, IGF2BP3, SOX13, RGS6, ABLIM1, CLDN4, EXOG, TBPL2, SKIC8, ABCC3, ALKBH1, MAPK4, SFT2D1, JRK, BCAS3, TSPAN14, SLAIN2, SNX2, HACE1, TMED3, HEXD, TEAD4, FBXL19, POMT2, SLC25A29, NPC2, CAND1, MLXIP, CABP1, STC2, SLC25A21, PLLP, PPP1CA, TUT1, SLCO2A1, CD36, FAM53B, LMAN2L, NR1H3, COL28A1, ALDH1A2, STK11IP, ERICH6B, PCDH19, RERG, MAPK13, RNF139, GJA3, DEDD2, IL38, CLDN9, TDRD6, AMZ2, ATF6, LSM10, CBR4, PIP4K2A, ARMC7, RPEL1, ZNFX1, CCT6A, SLC7A5, PTBP3, RNF43, STON1-GTF2A1L, LMO7, PXMP4, RGR, PITPNA, RIOX2, FBXL17, FDFT1, EPS8L3, SEC14L1, CNR2, TUFT1, DCTN1, TMEM217, GPAT3, RGS22, ACP2, MEGF8, MB21D2, ZNF764, TMPO, SLC35B3, TBC1D10C, CYB5D1, FAXDC2, ENTREP3, GPR161, KCNMA1, SPACDR, TOR1AIP2, RECQL5, RINL, MCCC2, NR2E1, RAB30, CCL20, NOXRED1, ANKRD40, PAPOLB, PLPP3, SLC40A1, B3GALNT1, ZDHHC22, MCF2L, TRIQK, PIWIL3, PLAAT3, ST3GAL1, IYD, SYPL1, MICAL3, UPP1, IZUMO2, INTS14, ZNF217, TRIL, KIF23, KRT24, SLC4A2, UBE2I, EIF4G1, TCF7L1, SYTL2, AKAP10, KRT4, TFF1, KCNRG, DLD, KLHL28, SFRP2, OAZ3, TNFSF14, PTK2B, FADD, ANKRD50, NEMF, KLC2, FNTB, SLC3A2, FAM174B, PEF1, PAK6, KIF12, PIEZO1, PKD1L2, SORBS3, MT2A, AGAP3, STRIP2, PFDN4, EEIG1, SRD5A3, CCDC82, CCDC25, FKBP3, PPP1R2, PPM1J, PRDM6, DPH1, CHRD, ANXA3, RPN1, SLC28A1, TIGD3, SPECC1L, MYO1B, EXOC5, SIPA1L1, SPAG1, LATS1, DAAM1, NOS2, MUC4, RORC, KIF20B, LMBR1, VGLL4, CCDC62, DLG1, KDM4B, CYSTM1, PRKAG2, BAHCC1, USP43, BANK1, HAUS1, ANKRD6, F2RL1, C5orf63, NAV1, IFT43, CRYBG3, PRR7, PTCH1, PTGR2, TMEM120A, FPR1, LSMEM1, CPOX, UVRAG, TMEM229B, SIRAL2, TACO1, CA12, KRTAP3-1, ADGRF1, JAGN1, RNF125, PCBD1, CRACDL, THPO, ATG16L2, SAP30BP, GGCX, OCLN, KLHL23, TFPI, DNTT, SH2D7, WIZ, SYT1, DLX4, POU2AF3, MMS19, IGDCC3, JPH2, RFWD3, TTC6, ZNRF3, CRISPLD2, SELENOS, B3GALNT2, TRAK1, NDUFAF6, SHISA5, BFSP2, ZMYND11, MEPCE, MAP1LC3A, MLLT6, OGDH, RAB15, DMRTA1, UNC50, H3-5, CD9, KMT2C, TUBD1, POU2F1, C12orf71, DIS3L2, SLC41A2, ADGRA2, ATG16L1, TACC3, UEVLD, PSMB3, RAB5B, FAM110C, RANBP2, P2RX7, CAPZA1, SLC45A4, OSER1, HSPB8, CALHM4, TLE1, UBL3, OSTM1, C8orf76, FAM110A, ESR1, ATRAID, JRKL, IGFL4, COG7, TMEM88, IQCK, NEK1, AMOTL1, PAQR8, VIPR2, HYOU1, SLC46A2, P3H4, HCAR3, HOOK1, UNC119, SPMIP9, OBSL1, AIFM2, TBC1D2B, DTD2, PIK3CA, GSE1, POR, PACSIN2, RSRP1, DHX8, LPP, GDF15, MOV10, CREM, AVPR1B, PEX11B, PDS5A, SSH3, SEM1, RAB37, SCMH1, MRFAP1L1, WNT5B, ST6GAL1, CORO2A, FCGBP, AP3S2, PROX1, GTF2IRD2B, BCL2, EFCAB10, BAG1, AUTS2, SLC1A4, SIMC1, SLC25A4, KAT2B, TEX2, SMAGP, EYA2, CFAP45, C2orf92, ARL3, NFRKB, FHL2, PALS1, RGS2, TGM2, WASHC3, LIN7A, CRB2, MRTFB, ZSWIM4, NANOS1, KLHL35, SMAD7, KIAA0513, DHRS7B, SACK1G, HTR3D, CHD2, SLC35A3, ADCY9, CHCHD5, NEK8, NF2, TMEM208, PDCL3, SEMA3F, AKAP19, ATP13A3, CTSL, FOXN3, MYLK2, GNPNAT1, XPNPEP1, RNF213, ETV6, FXR1, ELF3, TDRKH, EPB41L5, FMN2, KCNC4, HSPA12A, HROB, HES7, GARIN5B, CNIH2, FGFR2, LBH, GALNT12, S100P, REL, B3GNT5, SPDEF, STX18, HCAR1, NOX5, SRP9, ZP3, CEP120, MAPK9, TMED10, SAG, ADORA1, CERK, SRRM1, LOC128071547, PDGFB, ACVRL1, CHST6, CGN, PHLDB1, G3BP1, ARL5B, GALNT8, PRCC, GAPVD1, FOXN4, PIKFYVE, ACSS3, TBCK, TENT5C, PSCA, ARSG, SALL4, TSKU, NPM1, MAP3K14, S100A16, SLC43A2, PIK3C2B, TBC1D22B, CTIF, CENPF, PSMD8, ACAD10, LY6G6F, S100A11, RNF10, KXD1, SPINK5, CPN2, NTNG2, RIOK1, GPATCH2L, FASN, UBL4B, HINT1, ENPP1, MTIF3, HTR5A, MLANA, SLC52A3, POU2F3, DCP2, PANK3, ANKFY1, MLLT11, ARSB, CLEC4M, FOXQ1, SEC11A, NUDCD2, MAML2, FOXP4, RSBN1L, SPMIP8, MYO6, C5, ZG16, IGDCC4, CTBP2, GTF3A, RAB21, RNF168, LY6K, VEPH1, FGL1, H2BC3, PEX26, RTN1, CD4, ABCB1, CELF3, ATP2B1, MCCD1, SMAD3, LAD1, PLCE1, BCL3, CAPN13, CDHR1, FAM107B, ACSS1, PPP1R14C, NEURL4, BPTF, STX5, MDH1, ZNF341, PPP1R35, RNF149, MTA3, FOXA1, ZMIZ1, PINK1, TXNRD2, NVL, ADAMTS17, PAFAH1B1, LHX6, ZNF619, TFF3, CREBRF, KCND3, RYR3, SELENOI, CCDC88C, PARD6B, BASP1, TSNARE1, NAT1, CDK2AP1, PALLD, DHRS1, VPS37C, ARPIN, VDR, ZSWIM6, SGK3, HILPDA, GARNL3, ABHD16A, S1PR3, RNF144B, OSCP1, ABCF2, OSBPL10, STAM2, YY1AP1, CTR9, COX6B2, ELK4, CCDC83, RHOU, CALM1, FAM193B, ATXN7, RHOH, SWSAP1, PORCN, CDX2, ADD3, MYL12A, MINDY4B, ATP8B4, C3, HAAO, SLC2A8, IL20, SIRT2, UBE2G1, CATSPERG, BEST2, PSMB2, PAX3, DCAF4, EBP, NFKBIA, CNOT8, VTCN1, USP3, GATA3, GREB1, RASL11B, LMNTD1, TACR2, ZNF546, TRMT44, LAMP2, HEATR4, USP49, H2BC6, SMIM5, CNTNAP2, HSBP1, CUX1, PPARD, RASAL3, CDK13, SND1, KIAA1191, NAALADL2, CCT3, TRIR, ABCB11, RASEF, SCUBE3, SYBU, ORAI3, ZNF485, NFASC, TAFA3, BRCA2, PTK2, MTCL1, SIGLEC10, SPECC1, TNFRSF11B, GALNT16, SP6, GSR, AAGAB, ITPK1, ZNF365, SDC1, BIK, EHBP1, COX10, DENND6A, NUP37, RASAL2, ATP13A5, GGT5, PAK4, RPL10A, ARID1B, ODF4, MADD, EPS8, ITLN2, TMEM179, PRTG, RHOBTB3, KIF3B, CDK5RAP2, AADAC, ATP6V0A2, EGF, GALNT14, EIPR1, TRIB1, TRIM42, BLTP3B, DDX41, CRB1, NUSAP1, GANC, ABCF2-H2BK1, CAPG, PCDH9, GCSH, CHI3L1, ARCN1, STAT3, DGLUCY, FNIP2, CASQ2, KDM8, LRATD2, UBN2, DSCAM, ARHGEF18, TRMO, KIAA1217, PEDS1, INTS3, CLUL1, BCL7C, P3R3URF, CARM1, LOC128092247, ELMOD3, ADIPOR2, GLB1, TPRG1, FRY, SVIL, RIPOR3, MAPT, EIF3J, PALM2AKAP2, MGMT, ZNF862, CYP27B1, JHY, SMARCA5, USP2, NPNT, SDK2, EFNA3, EIF2S1, ZNF836, NSUN6, OSBPL2, TCHP, PTGFRN, TPD52L1, LTB4R, CIMIP5, UPB1, PGLYRP2, TMUB2, TUBA1C, ROPN1B, EXT2, NHLH2, LRBA, THBS1, VEZT, LURAP1, CBFB, NUCB2, NEDD9, KMT5C, ADORA3, SFXN3, TMEM205, NUTM2A, AP2M1, IL17RC, PKP4, PPFIBP1, S100A8, ATP6V0E1, ACAP1, TCF19, CCDC57, RPRD1B, C1orf56, LIPH, EFNB2, PLCG1, CKB, SCUBE2, TJP2, BLVRA, RBKS, WWP1, SHROOM3, SENP5, MEF2D, ACSL3, ZNF737, TMEM270, RBM27, SLC16A5, ASCC2, RASSF3, ST3GAL5, TEX54, NOL10, TSPAN15, PITPNM3, CRYZL1, APOL6, SSC4D, METTL1, GSTP1, SLC12A8, PDE11A, FURIN, MEAK7, C19orf53, AFAP1, FRS2, PTPRQ, GRK7, CRIM1, ZNG1E, ITGA9, LY6G6C, STARD13, CHD5, AHNAK2, OR4D2, KRTAP3-2, CADPS2, SLC50A1, PPEF2, EXPH5, LDLRAD4, QDPR, H2BC8, NAB1, CYP24A1, KLK13, ATOX1, ADARB1, AHCY, PTRH1, CHLSN, CLCF1, MARCHF8, ESRRG, GMFB, SLC4A8, ZNF44, DENND2A, MAT2A, UNC5CL, SERPINA9, MRPS15, PRICKLE4, KMT2E, RAD51C, NAPEPLD, ADGRA3, LATS2, TMSB4X, PSD, SLC9A3, ETF1, PAM, RNF133, RGS3, RNF220, ULK3, ERMP1, MRPL49, TTI2, PRKCE, TXK, CRYGD, MAPK6, TRIM62, MARK4, ZBTB38, CARMIL1, PRPH, FKBP10, HLTF, PBX1, EVA1C, ABLIM3, RNF148, DLX3, NOPCHAP1, KRT79, BEND7, NFIX, POLR3B, SPARCL1, PPP1R15B, PLD1, PRSS22, CLCN3, LINGO4, GUCY1A2, SIRT4, GJB2, SP2, CARS1, FAIM2, TOP6BL, TRPC1, CSAD, CHSY1, CERS2, RASGRP3, GPNMB, STN1, EIF4A3, ACOT2, DIPK1B, COPG1, SOX3, ERICH6, SMKR1, NAGK, IFFO2, ARHGAP5, LSM12, NUBPL, BDKRB1, DYNLRB1, CDC42SE1, YEATS2, CREG1, SH2D4A, GXYLT1, RPL14, HIVEP3, P2RY13, CCDC12, ZBTB2, KANSL1, PIGS, NOP9, RBL2, TPM1, CCNO, CNNM2, CCR3, RAPGEF5, EPPK1, MISO1, HTT, FANCE, ACACA, GALNT10, MRPL21, H3C3, BMP5, CIDEB, NADSYN1, GALNT3, ZBTB17, NOB1, FCHSD2, MGLL, IL26, PDE6A, ZHX1, FAM178B, FNDC7, DCLK2, PTPRK, PARP10, ZNF740, SLIT3, AFF4, DRC4, NFKB1, PFKFB4, ABCB4, HNF4A, BAIAP2L1, TXNRD1, EXOC3L2, YWHAZ, ZNF107, RNF145, SIGLEC14, ATP12A, DEPDC4, RPS6KB1, SLC36A2, TMEM107, RRH, HOGA1, SLC26A11, IDNK, ODC1, AHCYL2, GTF2A2, PHF20, NAV3, MANBA, NUP42, TNPO2, WRN, DST, SLC1A3, TMEM171, AK9, NPAS2, SNX25, PDLIM5, CPED1, PHEX, ATOSA, CTF1, ZNF823, GATAD2A, INSIG2, DNPEP, ANKDD1B, BAG3, LOC400499, UTRN, NARF, ROR2, NF1, LRRC14B

Column: jci-133-159940-s014.xlsx-Sheet1-Unnamed_1
Caption: Supplemental table 3
Genes (35): TOP2A, GRTP1, IDH2, MKI67, GATA3, NUSAP1, MEX3A, NUDT16L1, MYO6, NHERF1, MACROH2A1, H1-5, H2BC9, NME2, H2AC12, PRC1, KIFC1, H1-1, CKMT1A, PCNA, H1-2, KIF11, PYCR1, N4BP3, AP1M2, TJP3, PARP1, AURKA, ESRP1, TPM3, SYT7, LMNB1, KIF23, CCT3, MSI2
